Paper: PMC6471711
Source: Rummagene, which extracts columns of genes from supplementary tables. Genes are given as human symbols even where the study used another organism, and not in the table's order.

Column: ijms-20-01295.nxml--Name
Genes (5): IL6R, TIMP1, MMP13, MMP2, MMP9
